Paper: PMC10815136
Gene lists read by software from the paper's tables and supplementary files (Rummagene). Names were converted to human gene symbols, whatever the organism studied; row order is not kept.

Column: genes-15-00079.nxml-Table_2-9
Genes (5): DNMBP, GAPDH, RSAD2, TIPRL, UBE2I
